Paper: PMC6590482
Gene lists read by software from the paper's tables and supplementary files (Rummagene). Names were converted to human gene symbols, whatever the organism studied; row order is not kept.

Column: peerj-07-7171-s002.xlsx-Dataset_1-Name_of_dataset_1; peerj-07-7171-s002.xlsx-Dataset_1-Unnamed_3
Caption: The raw measurements are available in the Supplemental Files as Tables S1 and **S2**  Hub genes in major depressive disorder-specific network.The hub genes with the top 20 scores were analyzed using the NetworkAnalyzer plugin  Click here for additional data file
Genes (20): RPS3 RPL26L1 MRPS11 MRPS7 RPP38 RPL29 MRPL36 MRPL27 NSA2 RPL19 MRPL16 MRPS2 RPL6 RPS18 MRPL2 NHP2 RPL11 RPS19 MRPL9 MRPL15

Column: peerj-07-7171-s002.xlsx-Transcription_factor-Analysis_Transcription_factor
Genes (49): NR6A1 ZNF143 EGR1 RARA CUX1 FOS JUN BACH2 HERPUD1 RXRA NFYA SF1 RFX1 KLF7 NR1H3 ETV7 ELK1 HSF1 PPARA YY1 RORA GABPA HNF4A PPARG RAB40B TCF3 ARNT NR5A1 REST E2F1 JUND NR4A2 MYC NFIC INSM1 SP1 JUNB TP53 ETS1 MAF NRF1 TEAD1 EBF1 ELF2 EHF SP4 CTCF HOXA3 FOSB
